Gene lists read by software from the paper's tables and supplementary files (Rummagene). Names were converted to human gene symbols, whatever the organism studied; row order is not kept.

Genes (601): NELL1, TENM2, SLC6A1, RBMS3, HYAL1, WASF3, TOX, FBXW7, HMOX1, ANKRD29, TAFA2, NETO2, IMPG2, IL17D, OPHN1, SMYD2, METTL25, CCND2, SOX6, CAPS2, NT5DC1, TRPC1, KCNC2, STXBP5L, PSME3IP1, CRH, PPIP5K2, RILP, FNDC4, PDP1, KLF12, TNS3, PAMR1, SLC35F1, CYRIA, AIFM3, WWC1, LPCAT2, KIAA0825, ZNF385D, GLCCI1, SHISA4, RIMS2, ZFTA, RORB, KMO, PLA2G5, PDE7B, ITGA6, ANO5, TET1, KCNV1, ATP1A2, CABLES1, NCALD, FASTKD1, ESRRG, STOX1, PYGM, STAT4, ZMAT1, CST3, TASP1, ARMC2, AGL, PMS1, FBXO9, PIP5K1B, LYPD6, IGF1, SLC7A10, NXPH1, LGI1, ANKRD26, PSD2, GPRASP2, MEF2C, NGEF, KCNB2, SLC1A5, UROS, MILR1, SNRK, SGCD, PPP1R3C, BTK, ARHGAP26, APOC1, CTNNA2, SFN, SYT1, OSM, CDH2, HFM1, CDH10, ROCK2, MAPK10, SYT13, PDZRN3, ADGRL3, THRB, ADCY2, RGS4, GCC2, FAM76A, E2F3, OLFM3, NMBR, KCNQ5, KCNS1, FGF12, EPS15, FRMD6, GRAMD1C, SLC1A2, WDR35, THSD1, PDK3, GPM6A, VSTM2A, ADRA1B, OXR1, HOPX, HPSE2, UBE2E3, IL6, C3AR1, HSPB1, SCRN3, VPS13A, ITIH5, OTOGL, KCNIP3, FTH1, CHPT1, LZTS1, GDA, GSTM2, PNPLA3, NIPSNAP2, COL24A1, CBLN4, TRIB2, SLC39A8, LYPD6B, TBCK, ACACB, GABRA1, CACNB4, KCND2, SNRNP25, ZNF385B, RMDN2, ATP13A5, NME5, ARMH4, GPR149, GUCY1A2, MT-ND6, RARB, VAV3, FOXJ1, RNF182, EYA1, SNORC, SLC25A48, ENHO, WARS2, VWA8, ANKRD36, CSMD3, MGAT4C, ENKUR, SLC4A4, PPA2, RSPH3, PANK1, CHST10, NAALADL2, UCP2, MPPED1, FGF14, POU6F2, CLYBL, DPP10, TMEM150C, NRXN1, RDH10, TRMT9B, SLC5A6, NALF1, MAPK8, CHN1, ZNF804B, KALRN, ADCYAP1, APCDD1, PARVA, CLHC1, TRPC3, CTXND1, ELAVL4, MFGE8, LIF, MAGI3, FLRT2, TDRD3, CDK14, HSPA8, PCDH9, NUDT2, GDPD1, SGCZ, DYNC2H1, NPAS4, PHYHIPL, BRINP2, STC1, OSBPL6, COL25A1, CRPPA, KCNJ3, CNTNAP2, AMOT, ZC3H8, ADAMTS17, SLC35G1, MARVELD1, FBXL17, KLHL6, MMP16, NRP1, LRRTM4, CGNL1, CTSC, PDGFRB, FUT9, NEBL, SLC6A11, TMEM26, HSPA1A, UGP2, EML6, LYSMD2, PAQR9, CD34, ADGRV1, TMED8, CFAP70, RIMS1, D2HGDH, SHROOM2, NDUFA12, EPHB1, METTL15, HAPLN1, DYNLT4, NTRK2, NEK1, ITPR2, LRRC4C, GPC5, MPPED2, PRODH, GAREM2, NTN4, ARHGAP20, KCNH5, TNIK, ARAP2, LRFN5, PAQR8, PTPN14, SLC38A3, REPS1, LETMD1, SOX5, MAP2, PDE10A, KATNAL2, H2AC13, SPOCD1, AGBL4, CLEC18B, ATRNL1, ARHGAP31, DNAH7, TMEM132B, NAV3, CCDC50, ADRA1A, MDGA2, FGF13, ATP5ME, TBC1D19, H2BC11, AKAP7, PLCB4, RASA2, TMOD2, PHKA1, TBC1D4, ZNF641, GASK1B, HCK, DENND1B, DECR1, FAT3, PVALB, PTPRO, SRD5A1, ZHX3, H2AC11, OSBPL3, SIRT5, ABCC12, SPARCL1, HCN1, THSD7A, EPAS1, CCNB1IP1, UNC45B, HEY1, TPK1, ABI1, YBEY, PTPN4, EPM2A, TM7SF3, CSGALNACT1, SIAE, ADORA3, PTGFRN, EAF2, PAK3, KIF27, SCIN, CCSER1, COL11A1, FERMT3, APC, CARMIL1, TMEM176B, PDE4D, ACSL6, NMU, GOLGA1, ABLIM1, PTPN3, PTPRG, KHDRBS2, COL12A1, CPED1, KBTBD12, STMP1, RLBP1, NIPSNAP1, BRWD1, NPTN, SLC25A33, KCNIP1, SFXN5, ANKRD55, ICA1, BCDIN3D, ACOT11, AMZ2, SLC38A5, MAGI2, RTKN2, SLC25A18, AHI1, RABEPK, NKAIN3, COBLL1, ERBB4, SNTA1, OPN3, PRKN, NIPAL2, CTNND2, TMEM169, VIP, LAT2, C1orf115, TOMM7, TESPA1, NT5E, C3orf18, ZNF98, ANTXR1, CRB1, ELAVL2, SLC8A1, WIF1, BMPER, PCDH7, DOCK7, ASAP2, TBC1D32, BMAL2, HIBADH, PPP1R9A, ABCB1, ICAM1, IMMP2L, NMRK2, BCKDHB, RERG, SNTG1, HTR2A, RXRG, CD38, LAIR1, CADM2, GBP4, KCTD16, ZSWIM7, C2CD5, BCAS3, PCTP, MFSD2A, FGFR3, CCDC30, ULK3, TYROBP, ATP13A4, WDR31, PIK3C2A, HCLS1, GRM5, TRPM3, ADGRB3, PRDM5, RGS5, C1QL3, SOWAHB, SLC15A2, NBEA, GFAP, TPBG, C2orf72, FGD6, VXN, NXPH2, DNAAF11, SLC44A5, RHOJ, EGFR, ECHDC2, NGFR, C1QA, ARSF, NNT, ST6GALNAC5, ALDH1A1, GALNT11, CHP1, SOCS5, TMEM232, GABRB1, CHIC1, CPE, NUDT4, DCDC1, GRM3, KLF9, GPCPD1, DNAL1, MLIP, MFN1, SUSD4, STAU2, NDUFS4, RORA, VPS36, PEX5L, FER, DUSP4, ARHGEF4, ZPBP, HSPA12B, CEP85L, SORL1, ETV5, LSAMP, DGKB, HECTD2, CD300A, NME7, CHL1, ABCD2, LRRK2, BMPR2, CLCN5, DIAPH2, UGGT2, DMXL2, SACK1E, JAM2, NIT1, CDC42SE2, SLC13A5, EXTL2, NTPCR, PRDM16, FAM78A, TOX3, PTCHD4, TRAK2, RPGRIP1L, KCNIP4, ADGRL2, ZNF248, ABCG2, CD180, MAF, MAPK4, CCL20, PRCP, INHBB, NEK10, SEL1L3, PLCB1, SEMA3G, DCUN1D1, GABRA2, ERMAP, GRIK1, ZFYVE16, LPXN, MAST4, BBS2, IL1B, GRM8, GRIA3, NTNG1, COX7A1, PRKG1, EFR3B, WNT7A, GDF11, CADPS, LRP8, MGLL, LRRC3B, RBFOX2, FSTL4, ZCCHC10, GDF15, AHCYL2, RNF175, METAP1D, PRDX6, ELP4, ACSS1, ZNF334, EFNA5, SHC3, ROBO2, CPNE4, RBM47, KCNMA1, ZSCAN5A, LAMB1, TM7SF2, STXBP5, ANAPC7, SLC18B1, COL5A3, CSPG5, PREX2, SELENBP1, AASDH, AFG1L, BICC1, SLC24A3, CAMK2G, OAF, ATL2, SYNPO2, MAN1A2, FRMPD4, ENC1, FSIP1, FUT6, PHYH, DCAF6, FCER1G, CCL2, PEX11A, TNFRSF12A, PAPLN, CPT1A, FLACC1, NRCAM, PFDN1, CHRM3, NRG3, SNX14, KLHL4
Column: supp_gr.268722.120_Supplemental_Table_S1.xlsx-CTS-DEG-ASD-gene

Paper: PMC8494232
